Paper: PMC6212438
Source: Rummagene, which extracts columns of genes from supplementary tables. Genes are given as human symbols even where the study used another organism, and not in the table's order.

Column: 41467_2018_6806_MOESM13_ESM.xlsx-Compare_value_Peak_and_AUC-Peak_response_vs_AUC
Caption: and peak responses (R2 > 0.970 at 10–2) (Supplementary Fig. 27 and Supplementary Data **11**)  Supplementary Data 11
Genes (6): ASAH1, C4B, HP, MB, PODXL2, TEAD1

Column: 41467_2018_6806_MOESM13_ESM.xlsx-Coeffient_of_Variant_AUC_Peak-AC
Caption: and peak responses (R2 > 0.970 at 10–2) (Supplementary Fig. 27 and Supplementary Data **11**)  Supplementary Data 11
Genes (5): C4B, HP, MB, PODXL2, TEAD1

Column: 41467_2018_6806_MOESM6_ESM.xlsx-8x8_matrix-Unnamed_0
Caption: Altogether the 31 ORs show differential activation among the panel of tested odorants (F (6,1**4**)  Supplementary Data 4
Genes (5): ASAH1, C4B, HP, MB, PODXL2
